Paper: PMC6450889
Gene lists read by software from the paper's tables and supplementary files (Rummagene). Names were converted to human gene symbols, whatever the organism studied; row order is not kept.

Column: 41598_2019_41934_MOESM1_ESM.docx-0-Gene_symbol
Caption: not show any association with RFS except for ESR (p = 0.0199) (Supplementary Table **2A**)  Supplementary Information
Genes (18): ASH1L, ATAD2, BAZ1A, BRD2, BRD7, BRWD1, KMT2A, PBRM1, PHIP, SMARCA2, SMARCA4, SP100, SP110, TRIM24, TRIM28, TRIM33, ZMYND11, ZMYND8
